Paper: PMC6071118
Source: Rummagene, which extracts columns of genes from supplementary tables. Genes are given as human symbols even where the study used another organism, and not in the table's order.

Column: cancers-10-00214.nxml--Gene_Symbol
Caption: to 106,975,209 bp. The deleted region affected 40 RefSeq genes including TET2 and CXXC4 (**Table 1**)  Genes located in the deleted region on chromosome 4EMCNLINC01216DKFZp761L0516PPP3CAMIR8066FLJ20021AK000028BANK1SLC39A8NFKB1MANBALOC102723704CR618043UBE2D3AK093356CISD2NHEDC1SLC9B1NHEDC2SLC9B2BDH2UNQ6308CENPE variant proteinCENPELOC101929448TACR3AK093871CXXC4AK094561LOC101929468TET2PPA2BC008246EEF1AL7ARHGEF38-IT1FLJ20184ARHGEF38AK125951INTS12GSTCD
Genes (19): BANK1, ARHGEF38, SLC39A8, TET2, INTS12, SLC9B1, TACR3, GSTCD, CXXC4, PPA2, CENPE, UBE2D3, EMCN, NFKB1, BDH2, SLC9B2, MANBA, CISD2, PPP3CA
